Gene lists read by software from the paper's tables and supplementary files (Rummagene). Names were converted to human gene symbols, whatever the organism studied; row order is not kept.

Genes (8): TP53, BCL2, TNF, CASP3, IL6, AKT1, STAT3, JUN
Column: 41598_2025_Article_21730.nxml-Table_2-Gene_symbol

Genes (380): CYP2E1, GUSB, CD74, DUSP3, SELE, TERT, CAPN1, CD40, ACHE, CHUK, GPR17, TRIM24, ATP7B, DCUN1D1, MAOB, NR4A1, NQO1, HSD17B7, SRC, IL6, AR, GSK3B, CASP3, IFNB1, CDK6, DPP7, NFKBIA, PTPN11, MIF, CYP2C19, GLRA1, ABCC4, BAX, CCL2, NOS3, DRAM1, TNFSF10, MAPK3, IL31, ABCB1, TYR, THRA, CYP2C9, ACTA2, HSPA5, SERPINE1, JUNB, EIF2S1, CTSD, FAS, GCLC, FFAR4, RPS6KA6, MAPK10, GSK3A, FOXO3, FBP1, MCL1, CHKA, PSCA, PRCP, PIK3R1, CCNB3, PTEN, F2, CSNK2A1, HIF1A, F2R, CYP3A5, PTPN7, GSDMD, ARG1, CLK1, CDKN1A, RELA, HSD17B2, IL12B, IL33, GLO1, TGFB1, MMP2, PFKFB3, MAPK9, HDAC2, CHRNB4, AAK1, CXCR1, NEK6, KDM4E, CDKN2C, IL10, CASP1, NFKB1, IL13, NR1I2, PTPRS, IL4, AKR1B10, CA3, CYP1A1, TDP1, CACNA1B, EGR1, NR1D1, ALK, PRKN, MMP13, TP63, PTGS2, GCLM, KEAP1, VEGFA, ATG5, GRK6, CASP7, ALOX15, JUND, H2AX, AKR1A1, AXL, XDH, DAPK1, AKT1, MMP9, MC5R, INSR, GPBAR1, PTGER1, XBP1, AVPR2, KDM4C, CA9, JAK1, CXCL10, CCNB2, TNF, APEX1, STAR, RAD54L, CXCL9, TOP2A, MPO, NTRK3, AKR1C1, PIM1, GPR35, SYK, AKR1C3, AVPR1B, LSS, NUAK1, DDIT3, AGER, PPARG, XRCC6, MDM2, EGFR, TNKS2, IRF3, BCL2L1, HBEGF, IL3, GFAP, CCNB1, ACACA, SLC5A1, GPX1, UGT1A9, DRD4, BACE1, STK3, IL17A, CAMK2B, CCL17, CYP1B1, LRRK2, DERL3, TYRO3, KDM1A, ADRB1, LDHB, CBX4, CES1, PRKCA, CDH5, SLC6A5, NLRP3, ALOX5, LGALS3, TBK1, MAP1LC3B, EIF2AK1, KDR, DHRS11, HSP90AA1, XIAP, TNKS, VCAM1, CCN5, CA4, MMP1, CAMKK2, ADORA1, FGF2, STAT3, PKN1, MAPK8, CDC25B, PYGL, NSDHL, GBA2, CDK5R1, PDE11A, AHR, NFKBIB, CDH1, CYP17A1, ACVR1, S1PR5, MAPKAPK2, HMOX1, IL27, CA13, SLC2A3, AKR1C2, CD40LG, ANPEP, MAPK1, CA12, VWF, CYP3A4, CDKN1B, NEK2, SOD2, ACVR1B, MMP3, MME, NOX4, FOS, TP53I3, BECN1, HPGD, DNAJB9, CXCL12, CCNA2, TXN, CLK4, NR3C2, CA14, ESR2, ABCC2, NPC1, RORB, SREBF1, PRKAA1, PLK1, BIRC2, SLC22A2, CDK5, SLC2A4, CYP1A2, HSD17B1, SESN2, ATF6, GSTT2, NFE2L2, DPP9, GRIA2, STAT1, IFNG, IL31RA, CLDN1, TNFAIP3, SOD1, CA5A, GSTA1, CCND1, IL1B, S1PR4, ESR1, F11R, NOS2, CTNNB1, TSLP, GLS, CDH2, ICAM1, HDAC8, ZAP70, TP53, METAP2, PLG, FOSB, CD38, QRFPR, AURKB, UGT1A1, PKN2, GRK5, WNT3, CXCL8, PIN1, IL5, ADORA2A, PSMB1, MET, PRKCZ, SLC16A1, NTSR2, NFE2, FASN, PARP1, OCLN, BCL2, SLCO1B1, ASNS, MMP12, CDK2, SLC22A6, EGLN1, CA1, SNAI1, EGF, FCGRT, ERAP1, SLC22A8, MAOA, CYP19A1, TFPI, CA2, IGF1R, F13A1, CXCR4, CASP8, RPS6KA1, ACE, ERN1, VAV3, CASP9, ABCC1, HSD17B10, GPT, AKR1C4, CSNK2B, PYCARD, MTOR, AKR1B1, MYLK, ALOX12, CDC25C, CFTR, ABCG2, TTR, PTK2, RPS6KA3, JUN, CSF2, PKM, CA7, TOP1, UGT1A3, PLA2G1B, AMY1A, TJP1, FLT3, GADD45B, APP, PDGFB, CA6, CAT, P2RX4, SFN, TXNRD1, NFAT5, ESRRA, TM7SF2, KLF5, TP73, CDK1, SLC2A1
Column: 41598_2025_21730_MOESM2_ESM.xlsx-jVenn_16-Luteolin

Genes (213): ABCB1, CXCL8, IFNG, NEK2, CXCL12, CA6, MMP12, IL31RA, HBEGF, CDK2, KEAP1, CSF2, XBP1, CAT, AR, PARP1, CXCL9, STAT1, AKR1A1, KDM4C, FOS, GSK3B, ABCC4, TNFAIP3, ABCC1, CA2, HSPA5, TP53, CD40LG, AHR, PLG, NLRP3, NQO1, FAS, TBK1, SRC, VEGFA, CDH5, IL5, CASP8, GPBAR1, CTNNB1, CDK1, ZAP70, TNFSF10, ACTA2, AKT1, OCLN, CDK5, EGFR, HIF1A, IL10, JAK1, JUN, CCL2, IL33, CDKN1B, ATG5, DPP9, CAPN1, CASP9, GPX1, CXCL10, ATP7B, CTSD, MAOA, KDM1A, TNF, LGALS3, TP73, NOS2, LRRK2, F2, TTR, ALOX12, CASP3, TYR, MAP1LC3B, CD40, TGFB1, CFTR, CXCR4, MTOR, UGT1A1, CA12, AKR1B1, IGF1R, CD74, SOD2, SESN2, CYP1A1, PRKN, ICAM1, PTGS2, BCL2L1, MAPK1, CDH1, PDGFB, SLC2A1, NR1D1, MMP1, FGF2, PFKFB3, CDK6, TJP1, HSD17B10, PPARG, MCL1, EGR1, IFNB1, KDR, IL31, CYP1B1, GCLC, PTPN11, CYP2E1, ATF6, CA4, SERPINE1, SELE, NFKB1, BCL2, MMP2, PRKCA, NSDHL, APEX1, VWF, MMP13, MIF, TNKS, CA1, CSNK2B, NPC1, P2RX4, TP63, MME, AVPR2, GLS, TERT, ESRRA, PKM, INSR, MPO, SLCO1B1, NR3C2, TDP1, CA9, GBA2, IL4, GUSB, BAX, SNAI1, IL1B, MAPK3, ERAP1, AXL, SOD1, FOXO3, IL6, IL13, MAOB, CYP1A2, GFAP, ERN1, CCNA2, MAPK8, HSP90AA1, IL17A, GPT, CYP19A1, ACE, CDKN1A, CASP7, GRIA2, MMP3, CES1, APP, PTEN, EIF2S1, EGF, CCND1, RPS6KA3, NOX4, F13A1, BIRC2, CDH2, DRD4, CASP1, MAPK10, XIAP, IRF3, ESR1, STAR, DDIT3, CYP2C19, STAT3, ALK, VCAM1, MET, ALOX5, HMOX1, XRCC6, BECN1, NOS3, AGER, ABCC2, MDM2, BACE1, CSNK2A1, GSTA1, MMP9, PRKAA1, NFE2L2
Column: 41598_2025_21730_MOESM2_ESM.xlsx-jVenn_16-Intersection_targets_of_Luteolin_and_dry_age-related_macular_degeneration

Genes (10): TNF, MMP9, CASP3, NFKB1, BCL2, JUN, AKT1, STAT3, IL6, TP53
Column: 41598_2025_21730_MOESM3_ESM.xlsx-MCC-node_name

Genes (10): IL1B, HIF1A, CASP3, AKT1, TNF, JUN, TP53, BCL2, IL6, STAT3
Column: 41598_2025_21730_MOESM3_ESM.xlsx-MNC-node_name; 41598_2025_21730_MOESM3_ESM.xlsx-Degree-node_name

Paper: PMC12572168
